Paper: PMC4747532
Source: Rummagene, which extracts columns of genes from supplementary tables. Genes are given as human symbols even where the study used another organism, and not in the table's order.

Column: pone.0147426.s010.xlsx-OLS_deseq2_28-Table_S5_DEG_list_generated_by_DESeq2_analysis
Caption: down-regulated, 242 up-regulated at a higher FDR adjusted p-value threshold of <0.1 (Fig 2) (**S5 Table**)  DEG generated by DESeq2 analysis.(XLSX)  Click here for additional data file
Genes (956): LIMS2 BAHD1 MED27 TBC1D14 ZC3HAV1 RPS6 TMEM14C THAP3 DAPK1 KGD4 IGF1R BLOC1S1 STK32C KLF7 IL18RAP MGST3 DCTD ARMCX6 PRDM5 C1orf122 UPF2 SLC6A6 ROMO1 CINP ARHGAP26 PHB2 NME3 SUPT16H POLR2H JAK1 CAMTA1 DENND6B ABT1 SLC67A2 SPCS1 PTRHD1 CCDC124 TBC1D7 PNP KRT72 RPL35A MRPS15 HIVEP2 MTOR CASS4 ELP6 CELF1 TMEM150A LSM10 U2AF1L4 XTBD1 SCAND1 BANF1 USP48 AUP1 EXOSC5 PLEKHJ1 EIF4E2 TAGAP TMED3 CST3 CLMB TM2D2 DOCK5 VMA22 APH1A EDF1 RNF24 COX6C RPS19BP1 EIF5A MRPL24 MRPL23 ATXN7 RPL39 SAAL1 RPL15 PDZD11 PSMB7 GATB PSMB4 HLA-DMB APOBEC3G SNRK MRPS23 ALKBH7 SLC25A6 TRAPPC5 HADH SMURF1 TAF1 PDCD6 SLC38A6 POLR2G DNAJC30 PRKCA SCAF8 PTMA JTB MYO5A PDE6D ANAPC15 TMEM154 CDK5 PSMA1 ATP5MF ESRRA C8orf33 H6PD WASHC2C SNRPC DCTPP1 CACNA2D4 BCL7C PWWP2B SPHK1 BZW2 CCDC32 RHOC PSMB1 CRIP3 DOCK4 STX3 PARVB GSTP1 IFT52 MCUB GRPEL1 ATP5IF1 RPS5 POLR2F ARID1A LGALS1 MICOS13 PNOC BOD1L1 PHF13 MGAM SNX19 APEX1 FOLR2 DPH2 NDUFB8 PHPT1 MRPS11 RPUSD3 RSF1 ATP6V1F RPS13 PSMB5 ZNF445 IRAG2 RPL30 MPV17L2 RNASEL RBX1 LCP2 TRERF1 PKIG RPL13 ECI1 GOLGA4 ELOB NBPF8 RPS16 COA4 PHB1 SLK SULT1B1 TPR SIN3A USP9X RPS21 ETS2 DOLPP1 ESD HLA-DRB1 PCGF1 TNRC6A APAF1 MAPK11 CBR1 COX5B TUT7 PRADC1 RAB34 STEAP4 KATNIP COPRS NF1 ARID4B POLR1C SMARCA2 SYNGR2 MCTP2 HLA-DPA1 TMEM219 ICAM2 COMMD6 PDRG1 NDUFS3 CHCHD1 MRPL22 CHCHD3 COXFA4 NDUFB4 SAYSD1 MRPL54 ZNF638 NOL7 BRK1 SECISBP2 ST7L ATRAID CATSPER1 ILF2 ATXN2 TPT1 COMMD5 FLNB P2RX4 NDUFA8 RPL36 LSM2 CYC1 R3HCC1 SAC3D1 H2AJ XYLT1 SLX9 CRYL1 SUMO2 COPZ1 CMC2 TRAPPC2L RGS12 ATP5MG KDM2A KNSTRN SLC25A5 DHRS4L2 HLA-DRA NDUFA3 CHLSN VPS25 TCF20 UROD EIF3F HLA-DMA E2F3 SMARCC1 CHCHD4 GPX4 RCCD1 DPM3 HMGN2 CEACAM1 UGGT1 OSGEP PFDN6 HAX1 RPL18A COX7A2L HDHD5 NSMF COMMD9 NDUFS6 SRPRB COX6A1 ZDHHC4 S100A9 SERTAD1 PPIE COA3 CRAMP1 MCEMP1 PRDM2 POGZ FBXL15 STXBP5 TIAM1 OGG1 COPS9 NENF NSUN7 GSTO1 ATP5MC1 TCL1A RPL23 TBC1D2B GADD45GIP1 PRDX4 NPC2 TXNIP CD22 DCTN5 DPY30 MYL6 RPLP0 NBPF14 CYP4F3 MRPS34 NDUFB9 PCM1 NEDD8 U2AF1 VKORC1 ARL16 SUSD6 SYNE1 SIK3 MED13L FCER2 NDUFB10 UBL5 NDUFB11 PPIA UQCC4 EP400 HSCB MPHOSPH8 POLR1H LRP3 MRPL45 PCYT1A SMDT1 POP4 RPS18 DOCK8 UBXN11 BAZ2A KDM3A TOMM34 ITGA6 PSMA6 AHCY RPL41 DHRS9 NELL2 HIGD2A STK4 CIAO2B SETD2 IL1RAP STAC3 MZT2A RMND1 PHLPP1 TRANK1 MTMR3 COMMD3 COX7A2 TANC2 DTYMK SEC61B SNX8 FAH RPS15 ANAPC16 FAHD1 ETV6 DRAP1 POLE4 MIEN1 ZNF407 PUSL1 ORMDL2 SLC50A1 PNPLA4 PLPP5 RELL1 VAMP5 COX4I1 RPL19 POLR2L JARID2 LSM4 IFITM3 FLVCR1 CTR9 TRNAU1AP NBR1 PLAC8 NCOA6 ZMYND8 ANKS1A XPNPEP1 TOMM22 COX15 EP300 YBEY MGMT SWSAP1 KMT2E MMP17 AP1G1 VAMP8 AVEN COX5A TCTA PSMA5 NUBP1 IFI27L2 MDM2 TXN2 GCHFR MIF TIMM17B TIMM9 KDM5A SEC14L1 MRPL14 ERP29 PLP2 GNG11 HERC3 MRPL34 MAGED2 PCBD1 ELP5 UQCRQ RPLP1 CYB5B HINT1 NANS CHD7 RPL10 MPDU1 METTL21A TCN1 KPNB1 ACIN1 TMEM106C RPS10 CDKN2C RPL34 TMED1 TPRA1 RTF1 ZNF511 MGST1 HIF1A AREL1 TPPP3 GSTK1 AMPD3 RAB33A SNU13 VWA5A HSDL2 CD300C MICOS10 AGPAT2 PPP1R14B UCK1 PAXIP1 C19orf53 TMEM223 TMEM101 DNPH1 CCT4 GTF3A SULT1A1 NGRN WWC3 MBP GON4L MPG HSD17B8 TXNL1 ABHD2 TMED9 MRPL11 CHCHD5 ETFDH CCDC28B MPLKIP GTF3C6 PFDN5 DRG1 CD52 TMEM141 B4GALT7 BAZ1A UQCR11 RPGR SPAG9 IQGAP1 RPL27 TMEM69 USP32 CREB3L4 SLC49A3 NEDD9 B4GALT5 CBFA2T2 TRPM6 CRACR2A MRPL18 PHF8 PFKFB2 STAB1 CDK5R1 SSH1 MRPL48 ZSWIM7 NHP2 SPRYD4 PAFAH1B1 MRPL21 SPTBN1 CLIC1 ATOX1 EIF3K TRMT112 TREX1 CEMIP2 RPL29 SMIM12 FOXN3 PSMA7 CREBBP RPL7A RPL14 THOC6 STAT3 EIF2D PSMG3 SRD5A1 ARID4A NAA38 BCL6 PTGIR TXK NDUFA6 MRPL43 AKAP13 EIF4A1 IMP3 COMT MAD2L1BP MRTO4 GPR107 UBAC2 RESF1 TNFRSF8 TTF1 CSAD HLA-DPB1 HIKESHI THTPA DHTKD1 RNASE6 CCDC106 UBR5 TIMM13 RPL24 EPG5 SUGT1 GAPDH PDE4B PRDM8 PRKAG1 DYNC2I2 BHLHE40 TSPAN4 C12orf57 FIS1 ERN1 SLC39A4 ZBTB22 PPP1R12B S100A4 ENSA NDUFB2 MZT2B AGO4 NDUFA9 PMVK UQCRFS1 KCNH3 SSH2 SAE1 FUNDC2 TMCC1 PARK7 ITPR2 BRD3 FBXL20 HOMER3 NECAP2 KIF27 ADK MIF4GD POLR2C RPSA COMMD1 CCDC107 NDUFC1 MACF1 CEP63 C14orf119 BCL2L11 LIMK2 MTCH2 TNFAIP2 ATP6V0E1 NCOA1 TMEM186 DSTYK MPV17 JOSD2 NIBAN1 GFER CHD1L LSM7 TET3 CTSZ POLR3K NAXE NUTF2 NIPBL DEFA4 ZZEF1 FOXK1 RAD21 ACBD6 SON EIF3I CLCN4 LY86 LARGE2 MARF1 RERE FKBP2 ERCC5 PHYH CYB5A SELENOH TMEM205 GEMIN8 TMEM9B MRPL20 MRPL57 NUP50 ZMIZ1 MRPS24 PRRC2C YARS2 POMP AHCTF1 TMX2 MAML1 NDUFA7 PREX1 ERCC1 RAP1GAP2 DTNBP1 PEX11B CAMK1D ATP5F1C PYM1 CLTA ARL6IP4 CD79B MXD1 ALKBH1 AP1S1 BPTF BAZ2B CD3D DDX49 IFI30 RPL4 APTX LAMTOR1 ADSL NUP85 MRPL52 COMMD7 NDUFA13 BRAP SEC61G MRPS18A GPX7 CCNQ EIF3H YDJC CHCHD2 RPS29 SPEN POLD4 IL18R1 ARHGAP35 ATP2B4 ANTXR2 PNKD RNF181 PHETA1 EMC7 NT5C KAT6A CCDC51 ZNF609 SVBP TMEM11 RASSF4 S100A12 COQ9 SLC25A19 SNRNP25 OST4 TLK2 RNF7 SIPA1L2 ISOC2 MEA1 EIF4EBP1 RIPOR2 SCARF1 DNAJC3 STAG1 MRPS18B MKNK1 NCOR1 MYL12A PPP1R12A SKIC8 DCXR CDK19 LAGE3 PSMD8 SNX22 YIF1A DDX46 RPS14 EPB41 TMEM179B AKR1A1 CD48 CLASP1 TSPAN31 CSTB C19orf38 ADI1 PCNX1 CFD RNASEH2C SF3B5 ZNF34 S100A6 OXLD1 FUOM TMEM147 S100A10 COX7C GOLGA3 RETN LTAP1 RAB32 SURF1 PEMT RPL27A ATF4 RPS15A CLIP1 SLC25A10 MT-ND3 BRCA1 RPS6KA5 MRPL58 GOLGB1 SERF2 CSF1 TSC1 SYNE2 LILRB4 SETX SWI5 THOC2 PEPD RPL13A IRAG1 MTLN ISCA2 SMARCD3 PTCH1 C1QBP XCL2 RNASE3 RPS11 TXNRD2 ANKRD11 MRM2 ASGR1 TNRC6C LAMTOR2 USP34 LGALS2 TACC1 SOD2 SLC2A6 UXT HIPK2 NDUFAB1 TOMM40L CRNKL1 NUP153 NIBAN3 MDH1 ANAPC5 IQGAP2 SNAPIN RPS8 TSPO MRPL15 OAF ZNHIT1 POLE3 USP7 GPATCH8 RPS19 COPS6 VPREB3 ENTPD6 CHST15 NDUFC2 PMM2 SSR2 FNBP1 OCEL1 SSR4 DYNLL1 NDUFA2 APRT MYDGF FAU FASTKD4 ANAPC11 NDUFB7 UBR2 UQCR10 NAGK SNX12 EEF1G GATD3 CD72 ATP5MC2 PSMB6 FAM3A ROGDI SAT2 HLA-DOA SDHAF1 THAP11 AP2S1 NDUFAF3 NSD1 GTF2A2 NOTCH1 STOML1 AOC2 IMP4 MED12 DHRS4 VPS13D EMC8 RPL31 ATP5PD SETD5 CIB1 ATP5MK MALSU1 STRIP1 BAD RPL35 CMTM3 SSNA1 FOCAD RPL8 STOML2 TMEM208 FOXJ2 TARBP2 CD79A ZNF589 BST2 TAOK3 HCST GIGYF2 MT1X DUSP23 CISD3 DLG5 MSRB2 RPS2 TAF10 MFN2 KDM3B COX8A RWDD2B NOL4L DDT NDUFA12 TEX264 ERO1A RANGRF VPS45 SYNRG MIDEAS CAPG NXT1 TNRC6B RPS9 JADE1 RPS3 COX6B1 COX7B JAGN1 ATP5MJ ATP5MC3 UBE2F VIPR1 ETHE1 TOP2B BCAS4 CFLAR UROS GSTZ1 PSMG2 RNASE2 LGALS3 TMEM254 TMEM203 KIF21B SVIL SORL1 SETD1B CZIB REEP5 SERINC5 POLR1D RRAS UQCC2 ABCC1 ZNF117 GPX1 SNF8 DGCR6L TXNL4B SKP1 TXNL4A ITGB1BP1 SRI CHI3L2 SUMO3

Column: pone.0147426.s011.xlsx-d28_ODP_POI_combined-Table_S6_DEG_list_generated_by_TSPM
Caption: up-regulated with adjusted FDR p-value<0.1 were identified, only 29 with a FDR-adjusted p-value <0.05 (**S6 Table**)  DEG generated by TSPM analysis.(XLSX)  Click here for additional data file
Genes (832): STOML2 SETD1B TENM1 UROD EMC10 STOML1 MYDGF PNP TCP10L USP32 S100A10 COMMD5 HYDIN LRRC24 PNMA8A TARBP2 CRYL1 ATP5MC2 ADI1 PSMG2 SRPRB KCNG1 NIBAN3 LGALS1 COMMD9 PDZD11 MRTO4 CCR8 ALDH3A1 GEMIN8 CHD7 MRPS34 SPRYD4 APEX1 CRAMP1 ESM1 E2F3 CASS4 CEACAM1 DSEL TNFRSF8 TPR TBC1D7 ERCC5 HIKESHI APBA1 USP9Y C11orf42 SFTPD TMEM141 RPS11 ZNF638 ATP5MC3 NUP210L POMC NF1 PDCD6 MRPL23 TLK2 SLX9 KDM3B GADD45GIP1 E2F7 RPL8 MPV17L2 SUMO3 VPS13D EXOSC5 COMMD7 HYCC2 HLA-DRB1 NEB AP2S1 TG NUBP1 BAZ2A TMEM255B AVEN PPP1R14A MPLKIP TXN2 YIF1A SLC25A19 C1QBP AQP10 NBR1 C8orf33 CREBBP RNF112 POLR2L TOPORS LYPD2 ATAD3C MRPL43 PTRHD1 USP7 SOX15 NUP50 DNAJC3 SRD5A1 SLC49A3 DRC10 DSTYK TBC1D14 MXD1 KREMEN2 DLK2 CHST15 PKIG DGCR6L CXCL3 SLC35E2B PXMP2 DOCK8 NSMF CDK19 RMND5B THOC2 TSPAN31 SLC39A3 DAAM2 ICAM5 TUT7 PEX10 CLASP1 DHRS4L2 ROMO1 ENTPD6 HTR3A TOMM34 DCTPP1 ZMYND8 KRT77 SETD2 NOL4L JMJD8 FIS1 ASGR1 DOCK4 ANTXR2 IL1R1 RPLP0 IL18R1 TWIST1 CDK5 STEAP4 SPEN CFAP54 TANC1 CLIP1 THAP11 ATP5MC1 TTF1 CYB5B SDC4 AHCY TNRC6B MDM2 SUSD6 PLPP5 AMHR2 ROGDI ERN1 PRB3 SMARCA2 SSH2 CBLN3 PUDP STX3 GCM1 AGTPBP1 HOMER3 MAGED2 CST3 NXT1 GCHFR MT-ND3 NBPF14 MPG FST RSF1 CBR1 LMX1B SYNRG RNF24 RCCD1 MRPL53 HDHD5 MCRIP2 SLC6A6 SORL1 PEMT PAGR1 SPIB DEGS2 ANAPC11 EIF4A1 EGFL7 DDX3Y SRD5A3 RANGRF SLC2A11 AAMDC CNTNAP3 BOD1L1 JARID2 NCOA1 SOX5 NOXRED1 NSD1 INA CHCHD5 B3GALT6 DYNLL1 SERTAD1 PEX11B NDUFA3 ZNF771 POLD4 TMEM254 PNPLA4 RPS4Y1 SLC25A6 SELENOH ZMIZ1 AP1S1 PAXIP1 TCF20 GSTO1 AKR1A1 IMP4 ZNF445 CTR9 ASCL2 DTYMK DDT BRAP NAGK STK4 TSC1 TMEM208 TOP2B HERC3 YARS2 INKA1 SPCS1 PPP1R14B HLA-DPB1 UGGT1 SNX19 SERF2 EIF3I LYPD5 PDE4B CSAD VPREB3 AKAP9 UTY EMC8 OST4 TMEM200A AHCTF1 ARMCX6 ARHGAP22 SNX22 ECI1 ASPH CHCHD2 THAP3 HLA-DPA1 CAMTA1 MRPS12 NDUFB9 ACBD6 TTC9B HYKK TAC4 SPAG9 UQCC2 SPR ELP5 SF3B5 BAZ2B NDUFAF3 TAOK3 SAYSD1 CEP63 PRDM8 TIAM1 B4GALT5 OGG1 ARR3 DNPH1 CIAO2B PSMA1 RPL10 NRL SON MAD2L1BP CD22 SYNE2 CPSF4 BCL2L11 ANKRD39 BAZ1A EYS RBM47 ATP7B TMEM121 POGZ BCL6 TMEM186 VMA22 OCEL1 TRERF1 TSPAN2 RNASE3 RPL29 SERINC5 IGF1R TIMM13 FOXN3 SGCA RIPOR2 SNRK MICOS13 NHP2 B4GALT7 MRPS11 PLP2 CRNKL1 BPTF RELL1 PHLPP1 CHLSN XPNPEP1 CHADL ARHGAP26 PARP8 MED13L TMEM101 SHF ETHE1 KDM2A TMED1 ZDHHC4 EIF3H CCDC70 SNAPIN AMPD3 EIF3F GPSM1 RNASEL RABAC1 HLA-DMA MYO5A EMC7 SYCE1L CLIC6 ABT1 SIPA1L2 RHOXF1 CINP DCTN5 NRDE2 BANF1 SETD5 NDUFC1 TDRD12 CXCL10 TRPM6 TXNL4A ARHGEF33 RNASEH2C PHYH VWA5A GLIS3 TRAPPC5 GRM4 NDUFC2 SCGB3A1 MRPL34 MATCAP2 TXNRD2 PPP1R12B SYNGR2 ODAPH ZNF71 NAXE LIMS2 POLR1D APH1A ATXN2 IFRD2 SSNA1 XYLT1 TXNIP RAD21 OAF YLPM1 PSMB5 FBXL20 COCH S100A6 NLGN4Y MPV17 CCNQ MTCH2 HEPH GPAT2 RPGR CLHC1 RHOV NDUFB11 ACIN1 DOLPP1 TAGAP SLC67A2 NECAP2 BRK1 COPZ2 MZT2A NDUFA8 KRT7 DDX42 ABCC1 MRPL18 ALKBH7 HBB MRPL57 MPDU1 SPG11 AHRR MRPS26 FAU ANKRD11 FHDC1 DOCK5 USP48 C12orf57 RPS6KA5 ATP6V1F OGFOD2 CNKSR3 CFD IL18RAP TMCC1 NDUFS6 CRACR2A POLR2C RITA1 ABCC8 NOL7 ZNF511 PCDHGA1 PSMB6 NSUN7 DHTKD1 EIF5A PLCL1 UBE2F IRAG1 EIF2D LINGO4 NENF OGA SULT1B1 GON4L WSCD1 VKORC1 PCYT1A IFI27L2 CXCR5 DLGAP3 MTMR3 RPL7A PPP1R9A CFAP95 XCL2 PCCB RAB13 CHD1L ZNF683 DPH2 NUP153 RNASE6 RNASE2 SNX12 ZBTB22 C14orf119 RAB34 CSKMT UQCC4 ZNF593 SNU13 RRAS SNRPC CCR7 CD79A COPRS ELL3 CFLAR S100A4 AAR2 CCDC144A ETS2 VWA1 ZFP91 SLC25A33 EMC6 FBXO2 PRDM13 MRPL14 LSM10 CYTL1 NDUFA9 RPL18A MIF UBL4A NRCAM CACNB4 MGAT5B KRT2 ADK ARK2C ORMDL2 KDM3A EIF4EBP1 POLE3 MFN2 TMX2 PCM1 LY75 MIDEAS CCDC42 NAGS FTCD ISOC2 SMARCC1 FLNB LAIR2 KATNIP COA4 RPL15 SLC47A2 LSM4 MYO5C ARID1A CWC25 MED27 ANKRD34B TMEM129 ERP29 FOLR2 UPF2 TMED9 STK32B B3GNT3 SUGT1 UQCR10 JTB UBAC2 NEDD9 EPG5 HIGD2A TOMM22 HADH SNCG BST2 LAMTOR2 CCDC106 FOSL1 ZNF589 RANBP2 PRADC1 LSMEM1 ATP2B4 DTNBP1 GFER PRRC2C SVIL EIF3K RGS12 FBXL22 TMEM147 SYNE1 ABHD2 C1orf122 VAMP5 DHRS9 CELF1 LSM2 GATB KPNB1 RPS5 DCXR DDX46 SLK KDM5A GRM3 TRANK1 PNKD PARVB TNFAIP2 SLC25A5 CLDN7 NFATC4 POLR3K TRIM39 ECE2 CAVIN3 UBIAD1 PCNX1 CUL3 HLA-DRA IWS1 KIF27 MALSU1 TANC2 AMBN RAC3 COMT PPIE RNASE1 IFI30 ALKBH1 PUSL1 ZNHIT1 USP34 TMEM219 UQCRFS1 MRPS24 SLC30A8 LSM7 STAG1 TUBA1C PLAAT5 PRSS58 CSTB UBR5 ABCA4 GPX4 ZNF33A CLEC11A CSF1 LCP2 TOMM40L TMED3 IRAG2 ITPR2 SKP1 EMC1 POFUT3 SSR4 NUDT14 CLTA MZT2B TMEM154 NIBAN1 NIPBL C19orf53 SUPT16H H2AC25 TMEM223 ZNF117 POLR1H HIF1A PDE6D RCSD1 PMVK GPX1 UBR2 BLOC1S4 TMEM179B OR56B4 PCBD1 LILRB4 KCNH3 PHB2 SAC3D1 ASPNAT POP4 APRT CD79B PRDM5 MPHOSPH8 ETFDH H2AJ WASHC2C IQGAP2 PSMA7 SWSAP1 CZIB TSPO CAPG LAMTOR1 RESF1 PFKFB2 SCAND1 THTPA CYC1 JAK1 LRP6 ZNF106 BTNL9 WWC3 LAGE3 FLVCR1 RAB32 GPX7 TBC1D2B MRM2 CEP128 SIGLEC11 YDJC SECISBP2 UBAC1 TIMM22 BRCA1 MGMT EXTL1 DLG5 RPLP1 AP1G1 CBFA2T2 PLEKHM3 COQ9 ATOX1 JOSD2 NDUFB7 ZFY COPZ1 NCOA6 OSBPL8 NAA38 CHCHD3 LARGE2 HIPK2 MRPL11 CD1A GPC4 SEC61B ZNF407 OR52K1 CCT4 CHI3L2 GPR107 PNOC GATD3 IMP3 JAGN1 TEK AGO4 CDKL5 PODXL MAGI3 BCAS4 MTLN SMURF1 PRDX4 KHK SLC50A1 RBPMS PCP4L1 HBZ GPR176 WDFY3 MGST3 MKNK1 DSC2 PKP4 DEMA1 GH1 NKX6-3 LMAN2L TMEM150A AHI1 KAT6A ATP5PD FUOM ALB HLA-DMB NANS IL33R DPM3 MSH3 GFAP CISD3 COA3 VIPR1 DCTD LAMP5 CCDC51 FCER2 NDUFB4 MTHFSD RPSA MKRN3 GOLGB1 ASAP3 HSD17B12 DUSP23 GRPEL1 BRF2 CYB5A TXK PDE3B DRC11 DTHD1 ZAR1 TMEM203 SCN2B RPS9 TEX264 PHF13 KIF21B SDHAF1 MRPS18B MMP17 LY86 GIGYF2 PEPD SLC25A10 COLEC12 NUP85 STXBP5 UQCR11 IFT56 CABP5 CAMK1D CHCHD4 TUBG2
